Paper: PMC6962646 (part 4 of 15)
Source: Rummagene, which extracts columns of genes from supplementary tables. Genes are given as human symbols even where the study used another organism, and not in the table's order.

Column: mmc2.xlsx-StemCell_Genesets_2018-NPM1
Caption: (Figure S6C). Direct, pairwise comparison of gene set enrichment analysis (Schwarzer et al., 2017) (**Table S3**)  Table S3. Gene Sets for Gene Set Enrichment Analysis
Genes (87): APOC2, ARFGEF1, C9orf72, CACNA1B, CADM4, CASP1, CDC14B, CDKL5, CHD3, CIMAP1B, CLIP1, CPEB2, CRACD, CRIM1, CRTAC1, CTSL, CXCR4, DDAH1, DERL3, DHRS7, DNAL4, DTHD1, DUSP6, EDIL3, EIF3A, ELAPOR1, EPS8, ERLIN1, ESR2, FBLN1, FCRL5, FRMPD1, FTCD, GCH1, GLRX5, GOLGA8G, GPATCH8, GRM7, HEMGN, HLA-DRA, HNMT, HOXA5, ICA1, IL1RN, IRF5, ISCU, ITK, JAM2, KBTBD6, KIFC2, KLF1, LRTM1, MID1, MS4A1, MST1R, MTUS1, NDRG4, NELL2, NKAIN2, NONO, OPTN, PDE10A, PDGFC, PGLYRP2, PLAGL1, PLPP4, PLXND1, PRICKLE1, PRRG3, PTGER3, RETN, RNF182, S100A6, SORL1, SOX17, SPARC, SPINK2, SYTL4, TBCD, TEX30, TNFRSF13B, TNFRSF21, TOR3A, TRAF5, UNC93B1, VLDLR, XK

Column: mmc2.xlsx-StemCell_Genesets_2018-CCNB1
Caption: (Figure S6C). Direct, pairwise comparison of gene set enrichment analysis (Schwarzer et al., 2017) (**Table S3**)  Table S3. Gene Sets for Gene Set Enrichment Analysis
Genes (88): ABCC5, ANXA2R, ARMCX1, ASCL2, ATP9A, C2CD2, C3orf80, CACNA2D2, CALCRL, CASP1, CDC20, CDC34, CDK2AP2, CDK6, CDKN3, CDSN, CFAP20, CLDN4, COPZ2, CPD, CPNE7, CRISPLD1, CUL7, CYP1B1, DBN1, DKC1, DNAJB1, DNASE1L3, DSC3, EDN3, EIF3B, EXOSC1, FUBP3, GAB1, GABRD, GLRX5, GNLY, GOLT1A, GRAMD4, GUCY1A1, HGD, HNMT, HOXA9, HOXB2, IGF2BP3, IL21R, IL27RA, IL7R, ITGAL, JMJD4, KCNMB2, KLF4, KLF8, KYNU, LAPTM4B, LCN10, LPIN1, LST1, MAPK13, MEIS1, MS4A6A, NPY1R, NR1I4, ORM1, PEX13, PGAP1, PLSCR4, PRAM1, PREX2, PRKAR2B, PTPRN2, RAB11FIP5, RAPH1, RND1, RYR3, SETBP1, SEZ6L, SOD2, STOM, TBC1D2, TCAF1, TCF7, TXNDC5, UBE2E3, VCL, XRCC4, YES1, ZBED3

Column: mmc2.xlsx-StemCell_Genesets_2018-Unnamed_91
Caption: (Figure S6C). Direct, pairwise comparison of gene set enrichment analysis (Schwarzer et al., 2017) (**Table S3**)  Table S3. Gene Sets for Gene Set Enrichment Analysis
Genes (84): ACADSB, ADAM8, AFF1, APLP1, ARHGAP5, ARMCX1, ATP5MC1, BAALC, BASP1, BRDT, CADM1, CARD10, CDKN1C, CHD3, CHST8, CLU, CRABP1, CSMD3, CYP24A1, DRAM1, DYNLT2, E2F7, EHD3, EIF4A2, EPHB6, ERG, FGF3, FZD5, FZD6, GABARAPL1, GAL3ST3, GLRX3, GRB10, GRHL3, HES6, HSD11B1, ITM2C, ITPKB, KIR3DL1, KRT8, LGALS1, LMNB1, LMTK1, LTA4H, LY86, MEIS1, MGAM, MTARC1, MYO1C, MZF1, NAALAD2, NF1, NR4A2, NUP214, P3H4, PLAGL1, PPME1, PPP1R14A, PPP1R16B, PPP4R4, PRKG1, RAB27B, RHBDL3, RORA, RPS21, SEC14L1, SERPINB2, SERPINE2, SIRPG, SLC12A7, SNX29, SOX2, SPECC1, SSBP2, ST3GAL6, STEAP1B, TNFRSF10D, TRPS1, TSPYL5, TTK, TWF1, UBE2N, UBP1, ZMAT5

Column: mmc2.xlsx-StemCell_Genesets_2018-Unnamed_92
Caption: (Figure S6C). Direct, pairwise comparison of gene set enrichment analysis (Schwarzer et al., 2017) (**Table S3**)  Table S3. Gene Sets for Gene Set Enrichment Analysis
Genes (87): ABCC10, AHNAK, ALOX5AP, APTX, ARHGDIG, ATP2B1, B4GALT6, BCL11A, CALML4, CAV1, CBLN3, CCDC171, CCND2, CD151, CD200R1, CD33, CD44, CDK11B, CENPN, CHMP2A, CLASP1, CPN2, CREB1, CTSL, CUL4B, CYP27A1, CYTL1, DNMT1, DTL, EFNA3, EGR4, EIF5A, FGR, GATA3, GFI1B, GLI2, GRIA3, GSTM4, H2BC5, HS3ST3B1, HSD17B11, JMY, KATNAL2, KAZALD1, KMO, KYNU, LAPTM4B, LY9, MANEA, MAPT, MGST1, MLF1, MS4A3, MSR1, MYL9, NOG, ODF2, OR7D2, PER2, PGAP1, PJA2, POU2AF2, PPP3CC, PRAM1, PRKCH, PRKG1, RAB3IL1, RASGRP3, RASSF2, RGS3, RHBDF1, RNPEP, S100A11, SLF2, SNORC, SPINK1, SSX2IP, SYTL2, TAP2, TCEAL4, TGM2, TLE2, TLR1, TMEM144, TOP2A, TRAF5, UGP2

Column: mmc2.xlsx-StemCell_Genesets_2018-Unnamed_93
Caption: (Figure S6C). Direct, pairwise comparison of gene set enrichment analysis (Schwarzer et al., 2017) (**Table S3**)  Table S3. Gene Sets for Gene Set Enrichment Analysis
Genes (86): ABTB1, AHNAK, ANXA2, BATF3, BCL11A, BCL2L11, BHLHE40, CAV2, CENPH, CERS1, CRHR1, CYYR1, DNAJC7, EBF2, EGFR, EGR2, ELK4, FCGR2B, FGR, FLYWCH2, FPR2, GDA, GLA, GLDC, HACE1, HBD, HOXA5, HOXD3, ICAM4, IFITM1, IL10RA, IL27RA, IQSEC2, ITM2C, KCNA2, KCNJ5, KLHL35, KLRB1, KMO, LDHAL6B, LHX1, LRRC8B, LSM5, LY6S, MAB21L2, MBOAT7, MEF2C, MICU3, MMP8, MRPL19, MRPS28, MYO5C, NAP1L1, NEURL1, NFIL3, NPR3, PGLYRP1, PIAS2, PILRA, PISD, PLIN3, PPP1R16B, PRKCE, PROM1, PTCH1, PTGS1, RAD51AP1, RGS11, RGS2, RMND5B, RPLP0, RRAGD, SIRPG, SLC22A5, SMURF1, SORL1, ST14, ST7, STYK1, SWAP70, TEKT2, TMEM97, TRO, UBASH3A, UHRF1, USH1G

Column: mmc2.xlsx-StemCell_Genesets_2018-Unnamed_94
Caption: (Figure S6C). Direct, pairwise comparison of gene set enrichment analysis (Schwarzer et al., 2017) (**Table S3**)  Table S3. Gene Sets for Gene Set Enrichment Analysis
Genes (84): ABCC10, ABO, ACSL6, ADAMTSL2, ADD2, AK5, AMOT, AP1S1, ATM, BAALC, CAVIN3, CBX8, CD163, CD38, CDCP1, CDK1, CDK5R1, CENPP, CEP70, CLEC7A, CMAS, CORO6, CSPG4, CSRP2, CSTF2T, CTSG, CXCL12, DAPK1, DNAJC9, DPH6, DPY19L2, DSP, DUSP10, ENO3, EPAS1, F13A1, FANCE, FARSA, FCRL2, FHL1, GBP1, GFRA3, GLIPR1L1, GNG7, GSX1, IFT122, IL6, IRF1, KIFC2, LDHD, LIN28B, LRRC34, MMP1, MMP9, MRPS6, OSM, PBX3, PILRA, PLAAT3, PLEKHA2, PPBP, PPP1R15B, PRKAB2, PRPF6, PTK2, RAD51, RAPGEF3, RAPGEF4, RFX4, RIMBP3C, RIN1, RORA, SETBP1, SHISA3, SHROOM4, SMAD2, SRPK2, SVIL, TCF7L2, TIAM1, TRAF1, UBE2O, WDFY3, XCL2

Column: mmc2.xlsx-StemCell_Genesets_2018-Unnamed_95
Caption: (Figure S6C). Direct, pairwise comparison of gene set enrichment analysis (Schwarzer et al., 2017) (**Table S3**)  Table S3. Gene Sets for Gene Set Enrichment Analysis
Genes (87): ABTB2, ACTR3, ADRA2A, AFG1L, ANPEP, BCL2, BIK, BST2, CCDC40, CCDC9B, CENPA, COMT, CSF2RA, CXCR4, DAAM1, DCLK2, DDX52, DIXDC1, DOCK5, EIF4EBP1, EPRS1, FAM110A, FARSB, FOXN3, FUCA1, GATA6, HBP1, IGLL1, IL31RA, ITGA6, ITGB2, JUN, KCTD7, KIF16B, KLF12, L3MBTL1, LAMTOR5, LENG8, LRRC7, LRRN2, MAPK14, MDGA1, MMP9, NAMPT, NOP56, NPR3, NREP, NRP1, NSG1, OR4K14, OSBPL3, PAWR, PDLIM7, PGF, PLEK, POLR2F, PRDM16, PXDN, PYGL, RAB3IL1, RAMP1, RASGRF2, RBM7, RBMS3, RFTN2, RIOK3, RTN2, S100A4, SATB1, SEMA3A, SEMA6D, SEZ6L2, SLC25A40, SLC28A3, TBC1D2B, TBC1D9, TCEAL9, TCTN1, TIMP2, TLL1, TMEM44, TRIO, TRPC1, UBASH3A, VIM, WARS1, ZNF580

Column: mmc2.xlsx-StemCell_Genesets_2018-Unnamed_96
Caption: (Figure S6C). Direct, pairwise comparison of gene set enrichment analysis (Schwarzer et al., 2017) (**Table S3**)  Table S3. Gene Sets for Gene Set Enrichment Analysis
Genes (88): ACOT7, ACTR2, ALOX5, APOBEC3A, ARHGAP29, BCL3, BGN, BRIP1, C6orf62, CAPN7, CBX1, CD1A, CDC42EP5, CFAP184, CGB8, CLPP, CNN3, CNR1, CPT1C, CPTP, CSF2RB, CXXC4, DCLK2, DDIT4L, DNAJC5B, EMC3, ENOSF1, ERG, ERH, FBXW7, FGF20, FGFBP2, FLT3, FSTL1, GBP4, GNS, HHEX, HIP1R, HPGD, HSD17B4, IL18BP, IL6ST, IMPA2, KBTBD8, KCND1, KIFC3, LARP1, LPCAT1, LRRC8C, LRRN2, MAB21L2, MAP4K4, MCTP1, MEPE, MMP28, MOCOS, MPP7, MYCL, MYCT1, MYO1E, NAP1L1, OAS2, P2RX5, PIP5K1B, PODXL2, PPFIBP2, RBPMS, RCAN3, RET, RHBDL2, SCHIP1, SIRPA, SLA2, SLC43A2, SPATS2L, TBC1D2B, TGFBI, TIAM1, TLE4, TRARG1, TRPC6, TTC39C, TUBA4A, UGGT1, UPP1, VWCE, XPO7, ZNF44

Column: mmc2.xlsx-StemCell_Genesets_2018-Unnamed_97
Caption: (Figure S6C). Direct, pairwise comparison of gene set enrichment analysis (Schwarzer et al., 2017) (**Table S3**)  Table S3. Gene Sets for Gene Set Enrichment Analysis
Genes (84): ABCC3, ACAT2, ADIPOR1, ANKRD18B, ANLN, AP1AR, AP1S2, BEX5, C3AR1, CAVIN2, CCND1, CD300A, CD34, CDKN3, CTSE, CYP1B1, DLAT, ERAP1, ESPL1, EVA1C, FGFR3, FKBP5, GCA, GGTA1, GP5, H3C10, HEXA, HLA-DMB, HMGCS1, IL18R1, ING2, IRAK3, ITGA1, ITPR1, JADE3, LCK, LGR4, LRRC75A, LYAR, LYPD5, MAF, MAP3K6, MGAM, MGLL, MGST1, MTUS1, NBPF14, NR2F2, NUDT4, OARD1, OSBPL10, OXR1, PLAG1, PLCG1, PLEKHN1, POU2AF1, PPP1R14A, QRSL1, RAB27B, RAB3B, RARRES2, RBPMS2, RIMKLB, RPL29, RPS7, RSAD2, SCN3A, SFXN4, SH3GL3, SLC25A37, SLC71A1, STAT4, TBC1D2B, TBC1D7, TCEAL9, THRA, TMCC3, TSC2, VNN1, VNN2, WWC1, YTHDF2, ZBTB46, ZCCHC7

Column: mmc2.xlsx-StemCell_Genesets_2018-Unnamed_98
Caption: (Figure S6C). Direct, pairwise comparison of gene set enrichment analysis (Schwarzer et al., 2017) (**Table S3**)  Table S3. Gene Sets for Gene Set Enrichment Analysis
Genes (87): ADCY9, AHNAK, AKAP5, ALDH3B2, ASPRV1, ATP1B2, BNIP3, CCNB1, CCND2, CD28, CD36, CITED1, COL24A1, CTTN, CYP24A1, E2F8, ELL2, ENOSF1, ERG, EWSR1, FCGR1A, FCRL3, GAL, GRINA, H2BC14, HLF, HMOX1, HNRNPA3, HSD11B1, ICA1, ICAM3, IFI27, IFIT2, IFT88, IMMT, ITGA6, ITGA9, KCNJ1, KLF1, KLHL3, LAT, LHX1, LRRC8C, MCM7, MEGF6, MOV10, MPDZ, MPEG1, MSRB3, MT2A, MXD1, NLRP3, NOP58, NT5E, PDILT, PLAG1, PLPP5, PPIC, PPP1R42, PPP2CB, PRB3, PXN, RBBP6, RBPJL, RLIM, RTN4, SCN3A, SFXN3, SLC15A4, SLC6A20, SLC6A5, ST7, ST8SIA4, SUSD1, TBC1D12, TEAD2, TLR7, TM4SF1, TMBIM6, TMPO, TREM2, TSC22D2, TUBA4A, VDR, YES1, ZCCHC18, ZNRF2

Column: mmc2.xlsx-StemCell_Genesets_2018-Unnamed_99
Caption: (Figure S6C). Direct, pairwise comparison of gene set enrichment analysis (Schwarzer et al., 2017) (**Table S3**)  Table S3. Gene Sets for Gene Set Enrichment Analysis
Genes (86): AIF1L, AKR1A1, ALG14, AMY1A, ARMH4, ATF6, ATP2B1, AUTS2, BLNK, C1QTNF5, CAMK2D, CASP1, CCR10, CDR2, CELF4, CLIC4, CMTM5, COL16A1, CORO1C, CYP26A1, CYTL1, DKK1, DOCK4, DTL, EFHC2, ELANE, ENAH, EXOSC1, FOXD2, GBA2, GPR26, GRHL2, GSTA4, GZMA, HCST, HSD17B13, IFT38, IRAG1, ITGA8, JMJD1C, KANK2, KLF4, LIMD2, LOXL3, MAF, MCM4, MMP2, MRC2, MSR1, NAAA, NADK, NCAM1, NDNF, NFIB, NRXN1, OR52E2, OXSR1, PCDHA3, PDZD2, PLEK, PRMT8, PROM1, PSMA7, RBM20, RBM7, REEP3, RNASEH2B, RNF125, SEZ6L2, SHISA2, SIGLEC11, SLAMF7, SLC12A2, SLC22A17, SLC40A1, SPATA13, STMN2, TLX2, TNFRSF13B, TNFRSF4, TREM1, TUBB2A, UBE2L6, VWDE, WASL, ZNF280D

Column: mmc2.xlsx-StemCell_Genesets_2018-Unnamed_100
Caption: (Figure S6C). Direct, pairwise comparison of gene set enrichment analysis (Schwarzer et al., 2017) (**Table S3**)  Table S3. Gene Sets for Gene Set Enrichment Analysis
Genes (91): ABCB4, ADRA1A, ANKRD10, ARHGDIB, ASPM, BNIP3, BPIFB3, C1orf21, CASP1, CCNG1, CD109, CD1E, CD244, CD302, CD6, CD8A, CIB3, CNTN1, COL4A1, CPNE8, CXCL9, CYP27B1, DENND5B, DGAT2, DLX5, ENPP1, EPHX2, ETF1, ETV6, F2RL1, FCER1G, FCHSD2, FCRL2, FN1, FOXA3, FUBP1, GATA1, GMNN, GRAP, GTF3C6, HBZ, HYAL1, ICAM5, KCNE3, LAIR2, LEF1, LMTK3, LPAR6, LRIG1, LRSAM1, LST1, MAGI1, MEFV, MR1, MRPL13, MT3, NCF1, NR4A2, OVOL2, PLAUR, POLD2, PPP3CA, PPP3R1, PRG4, PTCH1, PTGS1, RAD51, RAG2, RASGRP3, RAX, RGCC, RNPC3, RPL31, RYR3, SCARF1, SERPINB8, SIRPG, SIX1, SLK, SMC4, STAT5A, TGM5, TIE1, TINCR, TRAPPC5, TSPAN2, WDR1, WWTR1, ZDHHC20, ZMYND15, ZNF233

Column: mmc2.xlsx-StemCell_Genesets_2018-Unnamed_101
Caption: (Figure S6C). Direct, pairwise comparison of gene set enrichment analysis (Schwarzer et al., 2017) (**Table S3**)  Table S3. Gene Sets for Gene Set Enrichment Analysis
Genes (83): ACP2, ANKH, APOBR, ARHGEF5, ATG4B, ATP1B1, ATXN1, CALCRL, CCDC169, CD276, CD3D, CDKN2C, CLEC7A, DEPTOR, DLX5, DRAM1, EHD3, ENSA, EPHA4, FCER1G, FDX1, FKBP7, FKBP8, FN1, GGA2, GLA, GLOD5, GPR119, GPR174, HTRA3, HYLS1, IFT38, IGSF6, IL6R, IL6ST, KCTD14, KDM5B, KIR2DS5, LCP2, LPIN2, LRP12, MADD, MDH2, MFGE8, MTHFD2, NAP1L3, NFAM1, NIPAL3, NPR3, NUCLEOLIN, PELI1, PFKM, PIGR, PLIN5, PPM1G, PRR11, PTPN12, RABGGTB, RASSF8, RIPK4, RRAGD, RSL1D1, RUNX1, SCD, SLC14A1, SLC6A15, SMARCA2, SMPDL3A, SNX10, ST3GAL1, SVIL, SYT12, TAF4, TEC, TEK, TNFRSF18, TRIM62, TSPO, UCHL1, VNN2, ZDHHC20, ZER1, ZNF133

Column: mmc2.xlsx-StemCell_Genesets_2018-Unnamed_102
Caption: (Figure S6C). Direct, pairwise comparison of gene set enrichment analysis (Schwarzer et al., 2017) (**Table S3**)  Table S3. Gene Sets for Gene Set Enrichment Analysis
Genes (84): ACKR1, ACOT9, AIFM3, ALAS1, AMIGO3, ARL4C, ATP6V0A2, B2M, BCL3, BCL7A, CACTIN, CAMTA2, CD302, CD44, CDHR1, CDR2L, CERK, CLEC11A, CLEC3B, CLGN, COL4A2, CPNE8, CPPED1, CSF2RB, CTH, DOCK3, DUSP10, EEF2, ELOVL6, EML6, ENKUR, EPHX2, FAM89B, FAR2, FHL2, FNBP4, GATA2, GATM, GJB5, HGF, IGHMBP2, IL1B, IL22, JCHAIN, KCNIP4, KCNK4, KIF14, KIR2DL4, KLK8, KLRD1, KMO, LDHB, LRRC45, LRRC56, MKI67, MPZL2, MX1, MYO1F, NPL, NPY, NUP88, NYNRIN, OGFR, OLIG1, PHACTR4, PHLDB1, PRKX, PTGDS, RASA2, RASSF5, REEP3, RGCC, RPL9, RUNX2, SGK3, SIRPG, SLC25A25, SMIM14, SPATA20, TBC1D1, TBC1D24, TENM1, TGM5, ZNF440

Column: mmc2.xlsx-StemCell_Genesets_2018-Unnamed_103
Caption: (Figure S6C). Direct, pairwise comparison of gene set enrichment analysis (Schwarzer et al., 2017) (**Table S3**)  Table S3. Gene Sets for Gene Set Enrichment Analysis
Genes (85): ANGPT2, AP1S2, ARHGAP21, ATOX1, B4GALT4, B4GALT6, BCL11A, BLCAP, BPNT2, CCDC43, CD40, CD79B, CD99, CDC50B, CDR2, CERS6, CMPK2, CTSO, DENND4A, DEPDC7, DGCR8, DLK2, DNER, DPP4, DSTN, DSTYK, DYRK2, EMILIN2, ENPP3, ERLIN1, FAAH, FCGR2C, FLVCR1, FUBP1, GIMAP1, GPRC5C, HADH, IL12RB1, IL1RAP, IL6ST, KCNH1, KIR2DL3, LEO1, LIM2, LOX, LSR, LST1, LTB, MAP1A, MCOLN2, MEF2C, MPEG1, MSMO1, MT1M, MTARC2, NAV2, NELFE, NID1, NKX3-2, NLRP12, NSUN7, NTRK1, PDE6A, PLEKHA5, PRDX5, PRKAR2B, PTPRF, PTPRN, RARG, RASL11B, RHBDF1, RHOBTB1, RMND5B, ROBO4, SH3KBP1, SLC16A12, SLC35D2, SPINK2, ST7, TFPI, TGM2, TMEM156, TMEM255A, TYROBP, ZDHHC14

Column: mmc2.xlsx-StemCell_Genesets_2018-Unnamed_104
Caption: (Figure S6C). Direct, pairwise comparison of gene set enrichment analysis (Schwarzer et al., 2017) (**Table S3**)  Table S3. Gene Sets for Gene Set Enrichment Analysis
Genes (84): ACACA, ADGRA3, AHNAK2, AKAP13, ANXA2, AOAH, ARHGAP25, ATG16L2, BLOC1S1, CAP1, CAPN7, CD63, CDCA2, CDK2AP2, CKS1B, CLEC4A, CRIP3, CTNNAL1, CYP26B1, DCC, DCUN1D5, DPYS, DPYSL5, DUSP19, EDN3, EZR, F13A1, FGD1, FLT1, FUT1, G3BP1, GATA2, GDPD1, GPR65, GPR75, GUCY1A2, IL33R, IRS1, KDM5B, KLHL29, LDHB, LDLRAP1, LRIG3, LUC7L, LUZP1, MBNL3, MORC4, MXRA7, MYDGF, NEIL1, OLFM4, PALM, PGK1, PNISR, PRAM1, PSAP, RAB34, RASGRP1, RECK, RNF157, RNF208, ROBO4, SCNN1A, SLC25A36, SNRPA1, SNX5, SOD2, SSX2IP, STARD9, TFR2, TMEM63B, TNFRSF21, TPT1, TRIM13, TRPC1, TSHZ3, TSPAN17, TXNDC5, UNC5CL, VCL, WFS1, WT1, YAF2, ZNF407

Column: mmc2.xlsx-StemCell_Genesets_2018-Unnamed_105
Caption: (Figure S6C). Direct, pairwise comparison of gene set enrichment analysis (Schwarzer et al., 2017) (**Table S3**)  Table S3. Gene Sets for Gene Set Enrichment Analysis
Genes (82): ABCA1, AFAP1, ALPP, ANO1, ARHGAP17, ARPC5L, ATP1B1, BGN, BPNT2, CAVIN1, CCNB1, CCNF, CD14, CD46, CDC14B, CDC45, CDC50B, CFLAR, CLEC7A, CNNM1, CPNE8, DACH1, DPP3, DRD1, ENDOU, ENPEP, EPB41, EPHA4, FKBP1A, GATA2, GNAS, GNLY, GPR158, GRAP2, HERC5, HMBS, HS6ST1, HSPG2, IL32, KCNA3, KCNK17, KLHL34, KRT18, KYNU, LIMS1, LRR1, LUC7L3, LY6G5B, MAGED2, MYB, NCF4, NNMT, NOD2, NPY, NR2E3, NUCB2, ORM1, PGAP2, PHTF2, PHYH, PNISR, PSTPIP2, PWWP3B, RADX, RIN3, RNF14, RNF217, S100A2, SERPINA1, SH3RF1, SLC25A29, STK32B, SYTL4, TMEM43, TNFSF10, TTC39B, USPL1, WASF1, WRAP73, ZFHX3, ZNF585B, ZSCAN9

Column: mmc2.xlsx-StemCell_Genesets_2018-Unnamed_106
Caption: (Figure S6C). Direct, pairwise comparison of gene set enrichment analysis (Schwarzer et al., 2017) (**Table S3**)  Table S3. Gene Sets for Gene Set Enrichment Analysis
Genes (81): AFAP1L1, AP1S3, AP3B2, BCL2L11, BTLA, CACNB4, CALD1, CCDC68, CCDC74B, CD63, CD74, CDH2, CELF2, CIBAR1, CNOT8, CXADR, CYGB, DBX1, DENND6B, DIO2, DPEP3, DRC7, DSC2, EHHADH, FAS, FBXO11, FES, FOXO1, FOXO4, GCNT2, GDF6, GDF9, GIMAP6, GRHL1, IFIT3, INVS, IRAK3, IRF4, ITGAM, JAM3, KIR3DL2, KLHL13, L3MBTL3, LCOR, LYNX1, LZTS2, MAGED1, MEIS1, MS4A3, NEDD9, NELL1, ORC6, PADI4, PHF2, PLCB1, PPP1R21, PRIM2, PTPRU, RGS10, RHCE, RHOU, RNF41, RUFY1, SEC62, SIGLEC5, SLC25A36, SMIM24, SP100, SPRED2, SPTB, STX3, SUSD1, THOC1, TMEM144, TMEM38B, TOP2B, TRIM47, TUBA4A, UGT2B15, WRAP53, ZNF703

Column: mmc2.xlsx-StemCell_Genesets_2018-Unnamed_107
Caption: (Figure S6C). Direct, pairwise comparison of gene set enrichment analysis (Schwarzer et al., 2017) (**Table S3**)  Table S3. Gene Sets for Gene Set Enrichment Analysis
Genes (82): AHSP, AMER2, APP, ATOH8, ATP2A1, ATXN10, C3, CACNB2, CBY1, CCDC74A, CD34, CDKN1A, CUX1, DGAT1, DHH, DPP4, DSC3, DST, ENOSF1, ETV5, EXOSC8, FAM178B, FSCN1, GINS2, GMFB, GPR160, H2BC21, HIVEP2, HSPA1B, ICA1, ICAM5, IFITM1, IPO8, ITK, KAZN, KCNA3, KLF12, LAT2, MAMDC4, MAP3K7, MN1, NDFIP1, NRP1, OSTF1, PADI6, PDLIM1, PGLYRP1, PHC1, PIGB, PILRA, PLCB4, PPARGC1A, PPM1F, PTPN21, RABEP2, RAI2, RASL10A, RBFOX2, RHOJ, RINL, RIPK2, RMP64, SETBP1, SGIP1, SIGLEC8, SLC31A2, SMARCA1, SMPDL3A, SP140, SPAG4, STK39, TGFBI, TIGD3, TJP2, TMEM14A, TRAK2, TRPM6, TSC22D1, VAX1, VEGFC, ZNF318, ZNF521

Column: mmc2.xlsx-StemCell_Genesets_2018-Unnamed_108
Caption: (Figure S6C). Direct, pairwise comparison of gene set enrichment analysis (Schwarzer et al., 2017) (**Table S3**)  Table S3. Gene Sets for Gene Set Enrichment Analysis
Genes (82): AK7, ALDH2, ALOX15, ATP6V1E1, BEND5, BPI, BRCA2, CD200R1, CDK16, CDKN1A, CDO1, CLDN12, COL6A3, CTNNA1, DDX17, DEPTOR, DGAT2, DSG2, ENDOD1, EPS8L2, FCMR, FEN1, FLVCR2, GIMAP2, GMPS, GPC6, HOPX, IKZF2, JAK2, LGALS1, LRFN3, MAPK10, MAPK8IP3, MIEN1, MSRB1, MTHFD1, MYO1F, NPDC1, OLFM4, OR4A5, ORC6, OTUD1, PABPC4, PARD3, PAX6, PDE10A, PGS1, PI16, PLAGL1, PLCG2, PON2, PPP1R15B, PTGS1, PTK2, PTPRK, PVRIG, REL, RNF121, RO60, RRAS2, RTP2, S100A9, SCNN1G, SFRP2, SIAH2, SIGLEC5, SLC11A1, SLC22A16, SLCO3A1, SLX1A, SNX30, SOCS2, SOX2, SOX4, SYNE2, TMEM38B, TPM4, TRPS1, UBA7, ZC3HAV1L, ZNF83, ZSCAN10

Column: mmc2.xlsx-StemCell_Genesets_2018-Unnamed_109
Caption: (Figure S6C). Direct, pairwise comparison of gene set enrichment analysis (Schwarzer et al., 2017) (**Table S3**)  Table S3. Gene Sets for Gene Set Enrichment Analysis
Genes (83): A2M, ACCS, ACSL6, ADAMTS6, ADIPOR1, ANG, CD58, CDH23, CDK6, CDS1, CEBPA, CELF2, CLIC2, COMMD10, COPZ2, CPNE8, CPPED1, CRABP2, CTNNA1, CXCR4, DIO3, DOCK9, DPPA4, DSP, DSTN, EPHX2, FZD2, GLYATL1, GNAS, GPRASP2, H2AX, H3C12, HCK, HSPA2, IL18BP, ITPR1, KDM7A, KREMEN1, LIMCH1, LRBA, LRTOMT, LTBP3, LY6S, MAP1B, MCM3, MED12L, MED8, MMP15, MT1B, MVP, NNT, OR5J2, PDE4B, PDLIM1, PDSS1, PDZD8, PFKFB4, PIK3R6, POLR3G, POU2F2, PRPF39, PRSS1, PTH2, RARRES2, RCAN1, RETREG1, SDCBP, SEMA4D, SEMA4F, SLAMF1, SMN1, SPINK2, SYNJ2, SYT11, TLE2, TMEM65, TSPAN32, TXNRD3, UBA52, UFD1, UTS2, VCL, ZNF219

Column: mmc2.xlsx-StemCell_Genesets_2018-Unnamed_110
Caption: (Figure S6C). Direct, pairwise comparison of gene set enrichment analysis (Schwarzer et al., 2017) (**Table S3**)  Table S3. Gene Sets for Gene Set Enrichment Analysis
Genes (82): ADARB1, ADGRE2, ALKAL1, AMBN, ANGPT1, ANK3, ARHGAP24, ATP5ME, BEX3, BEX4, BHLHE41, BRI3, CAVIN2, CCM2, CD300E, CD59, CD68, CDX1, CEACAM8, CKAP4, CREM, DKK2, DST, E2F8, EIF5A, ERBB3, FKBP1B, GLB1, GRAMD1C, HAS2, HEMGN, HIVEP3, HOXD8, IGFBP7, IL17RB, ITPA, KCTD2, KHDRBS3, KLF1, LAPTM4B, LGMN, MAGED1, METAP1D, MGST2, MLF1, MPL, MRPL12, MYO1C, NFIC, NTRK3, ORC1, OSR1, PAWR, PDGFRA, PHLDA3, PIGM, PILRA, PRMT3, PRRT1, PVRIG, RACK1, RCN1, REL, RGS8, RLIG1, RNF24, RWDD3, SERPINB2, SH3PXD2B, SLC35B2, SPIC, SPTBN1, SRGAP2C, STX7, TBCE, TCEAL9, TIAM1, TMEM163, TNS3, TPSB2, VLDLR, ZNF385A

Column: mmc2.xlsx-StemCell_Genesets_2018-Unnamed_111
Caption: (Figure S6C). Direct, pairwise comparison of gene set enrichment analysis (Schwarzer et al., 2017) (**Table S3**)  Table S3. Gene Sets for Gene Set Enrichment Analysis
Genes (81): ADK, AGPS, AMY2B, ARHGAP9, ATP2C1, BMF, C1RL, CALM1, CD163, CDH26, CEBPA, CLU, COL4A6, DLL1, DOCK9, DUSP1, DUSP4, EDIL3, ESR1, FAM171B, FBLN5, FCHO2, FES, FOXA3, FOXB1, GAD1, GCM1, GIMAP4, GNAO1, GNPAT, GNPTAB, H2BC18, HOXC11, IGFBP5, IGFLR1, KIF21B, KPNA2, LDLRAD4, LGMN, LRRC36, MAMDC2, MAP3K9, MCUB, MICAL1, MINK1, MME, MUC1, MYO1E, NAAA, NPY, OBSL1, PKD2, PLCH1, PROKR2, RASGRP3, RNF149, RP1L1, RPS19, RPS27, RTP4, SEMA3C, SERPING1, SLC1A4, SLC27A4, SLC39A8, SLC75A1, SMIM43, SNAP91, SPTBN1, ST6GAL1, TCEAL1, TCEAL9, TFDP1, THBD, THBS1, TPD52L1, TRHR, TTC38, TUFT1, TXNDC5, ZFP57

Column: mmc2.xlsx-StemCell_Genesets_2018-Unnamed_112
Caption: (Figure S6C). Direct, pairwise comparison of gene set enrichment analysis (Schwarzer et al., 2017) (**Table S3**)  Table S3. Gene Sets for Gene Set Enrichment Analysis
Genes (80): ACER2, ACER3, ACTN1, AKR1B1, AREG, BAIAP2, BCL2, BEND4, C12orf76, C3, CAVIN3, CCL3, CD300LD, CEBPD, CERS2, CGB8, CP, DLC1, DLL4, EBF1, EFEMP1, EGR3, ERBB4, ERRFI1, FLT3, FOXO3, FSTL1, GATA2, GFOD1, GLP1R, GPM6A, GTF2IRD2, H3C14, HOXA5, HRH1, IFITM2, IFNAR2, IL1R2, IL32, IL6, ITPR1, KCNA1, KIFC2, KRT8, LIMK2, MANSC1, MAP1A, MGST1, MORN4, MRPL16, NCAPD3, NEIL3, NME1, NPL, NRARP, PDE7A, PLEK2, PRDM12, PTGR3, PTPRE, RO60, SENP8, SERPINB11, SHOX, SIRPA, SLC2A3, SPI1, SRGAP2, ST3GAL6, TARBP1, TMEM38B, TMSB15A, TNFSF12-TNFSF13, TSPAN32, UBE2C, ZCCHC12, ZDHHC1, ZEB2, ZNF549, ZNF626

Column: mmc2.xlsx-StemCell_Genesets_2018-Unnamed_113
Caption: (Figure S6C). Direct, pairwise comparison of gene set enrichment analysis (Schwarzer et al., 2017) (**Table S3**)  Table S3. Gene Sets for Gene Set Enrichment Analysis
Genes (79): ACTR3, ADAMTSL3, AIF1, C5AR2, CASP1, CCNB1, CCNB1IP1, CDK18, CDK6, CECR2, CEMIP, CRK, CTNND2, CTSG, DLX1, DOK6, EFHD1, EGR3, FAM177B, FCRL3, FZD3, FZD6, GAS2L1, GPCPD1, GRAMD2B, GTF3C4, HLF, IGLL1, IL36G, ISCA1, KIAA0930, KIF13A, KLF6, LEP, LMNTD1, MCF2, MED14, MGARP, MILR1, MOB1B, MPP2, MUC19, MXRA7, NAA16, NCF2, NCOA3, NLGN3, NUF2, OAS1, PARVB, PDHA2, PLA2G7, PMAIP1, PPID, PPP1R1B, PPP2CA, RBFOX3, RNASE2, RNH1, SCP2, SH3BP5, SLC18A2, SLC36A1, SLC40A1, SLITRK4, SMIM3, ST3GAL6, SYNE1, SYTL2, TGFBI, TMEM35A, TP53, TRPS1, UBE2L6, UGGT2, UTP14A, ZEB1, ZNF629, ZSCAN31

Column: mmc2.xlsx-StemCell_Genesets_2018-Unnamed_114
Caption: (Figure S6C). Direct, pairwise comparison of gene set enrichment analysis (Schwarzer et al., 2017) (**Table S3**)  Table S3. Gene Sets for Gene Set Enrichment Analysis
Genes (79): ARHGDIA, ARMCX2, ATP5MG, BCL2A1, BIN2, BMP2, C8orf89, CASP1, CAVIN2, CD226, CDC20, CFAP92, CFAP96, CGB8, CHEK1, CILK1, DLX2, EBPL, EFNA5, EHD3, EMB, ENPP5, EPHA2, ETFB, FCHSD2, FEZ1, FKBP1B, FKBP9, FSTL4, GADD45A, GAGE1, GBP3, GLIPR2, GLUL, H2BC21, HBEGF, HDLBP, HMGN5, HYAL2, KCNIP2, KCNK5, L2HGDH, LGALS3, LHFPL6, LPAR3, LRPAP1, MAS1L, MET, MGAT4A, MICAL3, MMP2, MPZL1, MSRB3, MTUS2, MYCN, NAP1L3, NDUFB3, NREP, ONECUT2, PARP9, PBX1, PCLAF, PIK3CB, PLEKHG1, PM20D1, PROK2, PSME3, RBM38, RRAS2, SLCO4C1, SLCO5A1, SPC25, TACR1, TCEAL9, TESMIN, TFPI, TMEM121B, TSPYL5, VIM

Column: mmc2.xlsx-StemCell_Genesets_2018-Unnamed_115
Caption: (Figure S6C). Direct, pairwise comparison of gene set enrichment analysis (Schwarzer et al., 2017) (**Table S3**)  Table S3. Gene Sets for Gene Set Enrichment Analysis
Genes (81): ACVR2A, ADAP2, ADCY4, ADGRE1, ALDH1A1, ANXA1, AQP1, ATP6V1G3, BHLHE41, CCDC25, CCL2, CLIC3, CRYZL1, DAB2, DDX25, DLX3, DPPA4, DRC11, DST, DZIP1L, E2F7, EFNB3, ENC1, FAIM, FOLR1, GCNT2, GLRX, GNPTAB, GRM3, GZMK, HELLS, IFNLR1, IFT80, IKZF1, IMMP1L, ITGBL1, JADE3, KRT18, LAMC1, LGALS4, MAP2K3, MARVELD2, MEIS1, MEIS2, MGAM, MPDZ, MPZL1, MSRB1, MTHFR, MYO10, NACC2, NDUFS2, NIBAN2, NTRK3, OIP5, PAQR8, PLAU, PLXNC1, PPP1R14C, PPP1R3D, PRRC2C, PSRC1, RAB34, RASL10A, RAX, SH3GLB1, SLC13A4, SLC29A1, SPG21, SRGAP2, SSBP2, STAT1, STX16, SULT1A1, TAPT1, TFPI, UHRF1, VWDE, ZCCHC2, ZFAND6, ZFYVE26

Column: mmc2.xlsx-StemCell_Genesets_2018-Unnamed_116
Caption: (Figure S6C). Direct, pairwise comparison of gene set enrichment analysis (Schwarzer et al., 2017) (**Table S3**)  Table S3. Gene Sets for Gene Set Enrichment Analysis
Genes (80): ACOD1, AGAP1, BARHL1, BCR, BEX5, BMF, CA6, CARD16, CC2D2A, CD81, CENPN, CSF1R, CSNK1E, CTTNBP2, CXADR, DEPDC1, DLX4, EGFR, ELMO1, FBXO8, FCN3, FGFR3, FOSB, GINS1, GK5, GPR65, HIVEP1, HMGA1, IFI44, IL17D, IQCB1, IRAG2, ISG20, ITGA9, LAMB2, LAPTM5, LYN, MMP14, MRPL11, MS4A1, MXRA8, NCF4, NLGN1, NPM2, OPN3, OR11A1, PAQR7, PARD6G, PCYT1B, PDGFD, PIGR, PILRA, PKD2, PLAUR, PLCB1, PLEKHA8, PRAM1, PSAP, PTGS1, PTPN14, RHOB, RSL1D1, RSPH1, SEZ6L2, SLC16A12, SLC16A8, SLC27A2, ST6GALNAC2, STK39, TFPI, TMEM38B, TRAK2, TRDN, TRPC5, UBASH3A, UGT2B17, YAP1, ZNF273, ZNF503, ZNF573

Column: mmc2.xlsx-StemCell_Genesets_2018-Unnamed_117
Caption: (Figure S6C). Direct, pairwise comparison of gene set enrichment analysis (Schwarzer et al., 2017) (**Table S3**)  Table S3. Gene Sets for Gene Set Enrichment Analysis
Genes (78): ABCC1, AKR1C3, APOE, ARAP2, ASNS, ATF3, BSPRY, CALCRL, CERKL, CLC, CNOT8, CPA4, CPM, CTSB, DMRT2, DSP, EIF4E3, EMX1, FZD4, GIMAP6, HHIP, HMMR, HNRNPA3, IL10, IL1RAP, IL1RAPL2, IRF6, ITGA2B, ITPR1, LAT2, LPIN1, LTB4R2, MGST3, MIER2, MS4A6A, MSRB3, MYOF, NCKIPSD, NCR1, NDST1, NFE2, NOP2, NOSTRIN, NPR3, OLIG2, P3H3, PANX2, PCDH11Y, PDE7A, PKIA, PLEKHA7, PLEKHD1, PM20D2, PPFIBP2, PRMT2, PROM1, PUS7, PYHIN1, RAB17, RAP1B, RCAN3, RCBTB2, RPL13, RUNX1T1, SLC15A3, SLC27A3, SNX18, SOX17, SPP1, SPRED1, STMN3, STXBP5, SYT12, TMEM107, TPH1, TRAM1L1, ZBTB43, ZEB2

Column: mmc2.xlsx-StemCell_Genesets_2018-Unnamed_118
Caption: (Figure S6C). Direct, pairwise comparison of gene set enrichment analysis (Schwarzer et al., 2017) (**Table S3**)  Table S3. Gene Sets for Gene Set Enrichment Analysis
Genes (75): AARSD1, ADAMTSL5, APOE, ASPH, ATP5PO, ATP8B4, ATPAF1, CBX2, CBX8, CENPK, CGNL1, CYP11A1, CYP4F3, DCSTAMP, DMRT3, DNAJC10, DNER, ELOVL2, FAM81A, FAM9B, FCN2, GALC, GALNT3, GHR, GLG1, GSPT1, GTPBP6, HMGN5, HNRNPA1, IL1R1, IL20, LAMC1, LCN10, LGALS8, LIMD2, LST1, LYSET, MAF, MMEL1, NAP1L3, NARS1, NEUROG1, NLGN4X, PADI4, PDCD1, PELI3, PHYH, PKIG, PKP1, PPM1H, PRSS2, PSMD12, PSTPIP2, QKI, RBM25, RFC3, RGCC, ROGDI, ROS1, SLC16A2, SLC30A5, SLC66A1, SOAT1, SOCS3, SYNE1, TAGLN2, TFDP1, TMEM200A, TMEM72, TNFRSF10B, TNFRSF21, TUBA4A, UGDH, VIP, ZDHHC16

Column: mmc2.xlsx-StemCell_Genesets_2018-Unnamed_119
Caption: (Figure S6C). Direct, pairwise comparison of gene set enrichment analysis (Schwarzer et al., 2017) (**Table S3**)  Table S3. Gene Sets for Gene Set Enrichment Analysis
Genes (76): ACTG1, ADGRG3, AMN1, APBA1, CD63, CGREF1, CLCA1, CNKSR1, COCH, CREM, DCAF12, DMRTA1, DSP, EDA, ELOVL7, FAM174B, FGL1, FYB1, GADD45G, GAS7, GHR, GIMAP6, GLO1, HACD4, HMGB3, HNRNPA2B1, HOXA9, HS3ST2, IGHMBP2, INSM1, ISG15, ITGA2B, ITGB8, JAML, LCOR, LMAN1, LMNA, MCUB, MOSPD1, MTAP, NCF1, NPNT, NRXN1, NSG2, NT5DC3, OPRD1, PKNOX2, PLXDC2, POLE2, PRDM1, PTGER3, RADX, RAP1A, RFTN1, RHD, RUVBL1, SIAE, SLC22A15, SLC35F2, SLC39A8, SLC6A15, SPMIP10, SYVN1, TANC1, TFRC, TMEM38B, TNFRSF21, TNIK, TNRC6B, TOP2B, TPST1, TRIO, TSC22D3, UGP2, VPREB1, WDR4

Column: mmc2.xlsx-StemCell_Genesets_2018-Unnamed_120
Caption: (Figure S6C). Direct, pairwise comparison of gene set enrichment analysis (Schwarzer et al., 2017) (**Table S3**)  Table S3. Gene Sets for Gene Set Enrichment Analysis
Genes (78): ABCA13, ABCD2, ACVR2A, ADCYAP1, ADGRF5, AFAP1L2, APBB2, BACE2, BUB1, CASP1, CCN2, CD200, CEACAM7, CEBPB, CEP85L, CHAC1, CHD3, CLCC1, CLEC1A, DDX39A, DKK1, DMRTA2, DOK4, ECHS1, EGLN3, EIF2AK2, EMILIN2, FBXO45, FGFBP2, FSTL1, FUCA2, GALNT3, GOLT1A, GPD2, GYPA, HNRNPH1, HPSE, IQSEC3, IRF6, KANK2, KPNA5, LGALS7, LMAN1L, LSR, MSI2, MSRB3, MUC13, MYCL, NDC80, NFIX, NRG1, NSMF, OLFM1, PARP1, PIERCE1, PIK3R1, PITX3, PLAAT4, PLAGL1, PTPN6, PYGL, RGS8, ROBO3, RRM1, SMIM14, SMIM3, SPIN2A, SQOR, TCF4, TESC, TMEM185A, TMEM38B, TPBG, VMP1, VXN, WARS1, ZC3HAV1, ZNF528

Column: mmc2.xlsx-StemCell_Genesets_2018-Unnamed_121
Caption: (Figure S6C). Direct, pairwise comparison of gene set enrichment analysis (Schwarzer et al., 2017) (**Table S3**)  Table S3. Gene Sets for Gene Set Enrichment Analysis
Genes (76): ARMC8, ASB11, ATP6V0D2, BCL2, BMP6, C1orf115, CD244, CHAD, CHRDL2, CIAO1, CP, CRIP2, CSF2RA, CTNNAL1, CYB561A3, DENND2D, DMRT2, DPF3, E2F8, EFCAB13, EIF4B, EML5, FCGRT, FOXO1, FXYD2, GZMA, HBA1, HES6, HK2, HNRNPM, HOMER1, HSD3B2, IDH2, IRAG2, IRGC, JCHAIN, KIF11, LUZP1, MATK, MRPL33, NEK3, NEU3, NME7, NMNAT1, OR1J4, PAM, PFN2, PGLYRP1, PITX1, PLPPR3, PRDX4, RASGRP1, RHOU, ROCK1, RTN4R, SIGMAR1, SLC1A4, SLC32A1, SLC35D1, SUCO, SYTL4, TACR1, TDRD10, TENT5C, TEX15, TFDP2, TFPI, TIAM2, TMEM176A, TMT1A, TNFSF13, TPT1, TRAF1, TRIO, TRPS1, TSC22D1
